Source: Rummagene, which extracts columns of genes from supplementary tables. Genes are given as human symbols even where the study used another organism, and not in the table's order.

Genes (176): FOLR1, BYSL, VSIG1, DUOX2, SLC26A9, CYP2C18, SULF1, CPB1, REG3A, TNFRSF17, MMP3, TMED6, COL11A1, RFX6, CLDN1, DNER, CLRN3, GATA5, CHIA, LIPF, UGT2B15, MAP7D2, RARRES1, DUOXA2, AQP4, SPP1, ADH7, VSIG2, KCNJ16, NKX2-3, SPINK2, CLDN7, IRX3, S100A2, CKMT2, EPHX4, CCKBR, SIGLEC11, KCNE2, ESRRG, PDILT, CTSE, MAL, SFRP4, KLK11, ELAPOR1, ALDH3A1, HPGD, SMIM24, CWH43, PAIP2B, THBS2, CLIC6, RNASE1, COL8A1, SOSTDC1, CNTN3, PIK3C2G, HOXC6, TFF2, FBP2, FOXM1, CDCA5, AADAC, CNTD1, MT1M, GKN2, GKN1, SCARA5, SH3GL2, MFAP2, ATP4B, CA9, CLDN3, MSMB, GUCA2B, SSTR1, CAPN8, CLDN18, ADGRG2, PSCA, BPIFB1, CRISPLD1, PNLIPRP2, FAM3B, AKR1C1, LYPD6B, SLC16A7, SCGB2A1, COL10A1, PBLD, CTHRC1, ALKAL2, ADTRP, PDIA2, CST1, PGC, ZIC2, TPH1, MAGEA6, CDH3, RDH12, EYA2, MUC5AC, ARL14, FAP, ZNF385B, EFNA3, CAPN9, CHGA, HEPACAM2, PSAPL1, MUC6, HOXA13, IGFBP2, CA2, CPA2, TCN1, CXCL8, GPR155, LIFR, CEMIP, AKR1B10, PKIB, FCGBP, KCNJ15, ETNPPL, SCNN1G, FUT9, ADH1C, CKM, APLP1, CCN4, C16orf89, MUCL3, CLDN2, HOXA10, PLA2G2A, SYTL5, GHRL, REG1A, LTF, SLC60A1, ATP4A, GSTA3, CAPN13, INHBA, AZGP1, SULT2A1, GSTA1, CXCL17, SERPINH1, FKBP10, PMEPA1, TFF1, MT1G, LY6E, PLCXD3, SMIM5, SCNN1B, GC, FNDC1, ERO1B, TRIM50, CDH17, PTPRZ1, GPER1, SST, KCNJ13, SULT1C2, HCAR3, C6orf58, BGN, KRT20, KRT80, ANXA10
Column: 12957_2022_2760_MOESM1_ESM.docx-0-Supplementary_Table_1_DEGs_between_GC_and_normal_samples
Caption: expression matrix was normalized, and the batch effects were removed. Subsequently, a total of **1**  Additional file 1: Supplementary Table 1. DEGs between GC and normal samples

Paper: PMC9472414
